Paper: PMC12511316
Gene lists read by software from the paper's tables and supplementary files (Rummagene). Names were converted to human gene symbols, whatever the organism studied; row order is not kept.

Column: JIMR-2025-1554863-s001.docx-0-Gene
Genes (58): STAT1 CXCL8 IGLL1 MT-ND1 TLR3 LTF CD2AP ANXA2 HMGB1 CD9 RUNX3 ICOS TAGLN3 MRC1 S100A11 TRB CD4 C1QB COX7A2 TCF7 IRF8 KLF2 LYN SPI1 MEF2C TXNDC5 C1QA MYC CREB3L2 IL17A JCHAIN MX1 IL13 UQCRQ DCSTAMP XCL1 CD74 RPS11 IL18R1 CSF3R C1QC EBF1 SMC2 PDCL2 UHRF1 SPIC TRA TNFRSF18 CCR6 IL4 TRD STMN1 LY6E IL21R BTK TNFRSF9 MARCO HMGN5
